Gene lists read by software from the paper's tables and supplementary files (Rummagene). Names were converted to human gene symbols, whatever the organism studied; row order is not kept.

Genes (493): ANKRD34B, GNAL, GCNT1, CHST8, AKAP1, RIPOR2, SVIL, AXIN2, MN1, IQSEC2, AASS, ACSL4, GPR37, SPTSSB, NKD1, CDC42EP1, MANEA, HHEX, MIXL1, EPHB3, RHBDF1, RASGEF1B, PLXNA2, ATCAY, ROR2, IFITM3, KEL, ELAVL2, HAS2, DSEL, ABCG2, POLR3G, RGMB, LRRC3, AMOTL1, KDSR, TBXT, KCNV1, NTN1, PDZRN3, GADD45B, HTR3A, CALB1, EVA1B, MOBP, SFRP1, NRARP, EGR1, MYL9, N4BP3, MYORG, WARS1, EOGT, ADAMTS1, TUBB2B, LSS, TNS4, SERPINB1, TNFRSF11B, DIO3, NODAL, CLDN11, DAB1, PERP, KLHDC7A, OLFM1, IFIT1, CYP1B1, VCAN, S1PR3, CCKBR, ID2, COL13A1, PCDH10, DNMT3B, MAGED1, COL4A6, ZNF398, MYCT1, MEGF10, DUSP6, FAM20A, REST, PALM2AKAP2, LRRN2, IL13RA1, ZNF578, KIT, USP3, PDE5A, TSHZ3, JADE1, CYP26A1, GPC6, MYCN, PRKD3, MMP2, LPAR4, ZDHHC22, CALCR, SLC7A11, SLC39A8, LINGO1, AMOTL2, GABRB2, PIM2, CCSAP, CAV1, CXCR4, FST, SAMD3, SLIT2, ABCD1, TP53I11, SLC7A5, ARL6IP6, GRM4, ADAMTS19, CRABP2, KCNE3, PRTG, PPP1R14B, DTWD2, SLC1A3, UNC13A, MYC, NIN, OTX2, ARHGAP24, PDK1, PIK3CB, CDK6, LHX1, EFNB1, PIPOX, CAMKV, P2RY1, POU3F1, TNFAIP2, ACHE, TFPI, TNRC18, COL6A1, TNFSF11, CAMK2D, VAMP8, EVX1, DGKK, SMAD6, ANKRD33B, ENC1, SLC7A2, FGF17, ARC, FOXA2, ZBTB10, PLPP3, WLS, SLITRK2, ACAP1, KIFC3, MYADM, POLD4, TES, CAPRIN2, GATA4, WNT3, IFI16, ANKRD1, SYP, ID1, NIBAN1, BDKRB2, TRIB1, AZI2, GPR75-ASB3, GMPR, PABIR1, CORO2A, PLAAT5, IVNS1ABP, USP44, CER1, RUNX1, CNMD, RHOC, GPR176, ARHGAP23, RHOB, RBM14-RBM4, MICU1, APCDD1, TMT1A, ADAMTS8, FGF4, KCNK5, ACKR3, SLC16A3, EPHA4, HHLA1, NATD1, SEMA5A, CNTNAP2, TAGLN, KLF5, ABCA1, FAM110B, GDF3, CST1, DIDO1, LHFPL6, DUSP26, ZNF518B, GSC, NIPA1, HEBP2, NFASC, TSPAN12, PXYLP1, C6orf132, SPATA16, SHISAL2B, PRDM1, NTS, MERTK, COL5A2, ARHGAP29, SALL2, ADM, SOX3, LHFPL4, TGFB1, NMNAT2, COL6A2, CCDC3, GLIPR1L1, FAM167A, MBNL3, GSTO1, PMEPA1, DKK4, CEP55, LMNB1, SHISA2, CCDC92, IFITM1, CPT1A, ALDOA, AHNAK, TBC1D2, YWHAZ, LRRC8A, LEFTY1, TRAF5, LEFTY2, SLC47A1, ATF7IP2, RET, APLNR, FHIP1A, BACE2, QPCT, ACSS2, ABTB3, COLEC12, ATP2A3, THBS2, BCAR3, SLC22A3, COL1A2, GPM6A, QTMAN, ITPK1, RHOU, SOS2, KITLG, RNF145, NEFL, ATP1A2, DKK1, MCC, PLAAT3, SKIDA1, DMD, BHLHE40, PRRT2, CCND1, PHLDB2, NEBL, HGSNAT, THY1, RNF122, FGFR3, KLHL7, RUSF1, B3GNT7, KRT19, ADAM19, FOXB1, ERRFI1, CLMP, KCNG1, EOMES, MSX2, ALDH3A2, NCOA4, PREX1, KAT7, FLNC, SIPA1L2, SHANK2, LIFR, FYTTD1, ZNF391, BAMBI, ZNF775, FAM174B, TENM4, FAM111B, MACROH2A2, FZD7, ID3, FLRT3, IL17RD, MFGE8, DUSP10, YAF2, PMEL, DCLK1, NFKBIA, FAM222A, PIK3R1, NPTX2, MSX1, PCDH1, UGP2, RARRES2, VANGL1, BEND4, ZNF611, RASD2, NFATC1, MID1, ACADSB, MLLT6, RAP2A, DACT1, TMEM158, GDAP1, ZNF483, CDA, DIPK2A, GPRASP2, BTG2, HMOX1, ARHGAP40, CD24, PITX2, LRP8, CDC42EP2, PDZD4, MYCBP, SLC40A1, RABGAP1L, F2RL1, ITGA6, SUCLA2, AGPAT3, HES1, EFNA5, COL2A1, GATA6, FZD8, PRODH, JPH4, MFAP3L, CLU, SLFN13, BTBD17, ZNF600, DHRS3, NKX1-2, FAM89A, TMEM123, NPTX1, CHRDL1, NSG1, P3H2, GAD1, PRDM14, USP9X, TUBB2A, SOX2, KLF8, FZD5, PTK7, FGFR2, SULF2, MRC2, PRSS1, SLCO4C1, TCF7, LRIG3, MAN1A1, DPYSL3, SALL3, KLHL27, MACROH2A1, GAL, ELL2, DUSP4, IDO1, FBN2, MAZ, SLC38A4, CEMIP2, MEIS3, CDCA7L, DSP, PPM1B, TNC, MATN3, ARRB1, TMEM151B, GJA5, SEMA6D, ARSL, ID4, PODXL, KCNG3, PCDH20, MFAP4, WSCD1, DUT, PCSK9, ATP2B4, TCHP, B3GALT5, GDPD2, CLVS2, NPAP1, SPART, DLC1, EPHA2, MAML3, BMP2, SERPINB9, FLRT2, ABHD17B, CA2, LRIG1, VAT1L, LPAR3, RBP1, SERPINE2, PINK1, TRIB2, TBX3, PPP1R3B, FAM110C, EPB41L3, PCDH18, NUDT15, SHB, ITGA5, HCN4, ERBB2, KRT8, TERF1, STXBP6, BCOR, SP5, CDH2, PCDH7, CCPG1, HAPLN3, SAMHD1, ANKRD13B, RNF19A, SNX16, FN1, ANKHD1-EIF4EBP3, RESF1, CFLAR, SOX17, TMEM132B, LAMB1, FAM184A, RHOBTB3, VSIG10, PGM1, CASP3, PHACTR2
Column: 41467_2017_1203_MOESM7_ESM.xlsx-Gene_Set_C_511-List_of_gene_set_C; 41467_2017_1203_MOESM4_ESM.xlsx-S1A-Expression_data_for_hPSCs_treated_with_Wnt3a_S1A_RPKM_values_for_511_genes_with_significant_fold_changes_in_expression_in_response_to_Wnt3a; 41467_2017_1203_MOESM6_ESM.xlsx-Figure4A_gene_list-Expression_data_for_WT_dZF1_and_dZF2_hPSCs_treated_with_Wnt3a
Caption: *SP5 peaks near FOXA2 and SOX17 were called at a lower confidence (p < 10−**4**)  Supplementary Data 4

Genes (58): RAP2A, DIPK2A, PPP1R3B, SERPINB9, RNF19A, PCDH10, CYP1B1, GLIPR1L1, SERPINE2, CNTNAP2, DTWD2, FST, NATD1, MIXL1, GPR176, PGM1, WNT3, PREX1, EOGT, NUDT15, ZDHHC22, DGKK, MYCN, POU3F1, HAS2, GAD1, ADAMTS1, NODAL, KCNG1, CA2, SP5, ARC, EOMES, SLC39A8, GCNT1, FAM174B, GAL, RIPOR2, NTS, ARRB1, B3GNT7, GDF3, MFAP3L, C6orf132, PCDH1, SPART, TUBB2B, GSTO1, PIK3R1, IFITM1, WLS, IL17RD, APCDD1, FLRT2, VANGL1, DCLK1, TUBB2A, CD24
Column: 41467_2017_1203_MOESM7_ESM.xlsx-Gene_Set_D_58-List_of_gene_set_D
Caption: *SP5 peaks near FOXA2 and SOX17 were called at a lower confidence (p < 10−**4**)  Supplementary Data 4

Genes (499): CLEC16A, TNS3, SYT6, AMOTL1, ZNF385A, PNMA2, LMAN1, MESP1, CCND2, GRB7, ZNF239, CIBAR2, MAPKAPK5, CXXC5, ANKEF1, ZNF7, GSTO1, ALDH1B1, URM1, BAZ2A, MRPS23, VSIG10, LRRC10B, ATP1B2, EGFL7, GBX2, FPR3, PLXNB1, TBXT, TRMT9B, SMCHD1, GNS, SALL3, CUX1, KIFC3, TBX3, MAP3K8, SEMA3F, PHF10, GATA4, ZNF496, BHLHE40, PIGM, CBX7, ZNF521, MLLT6, TMEM131, EGFLAM, PSMD11, FBXO17, NRL, MAML3, VENTX, PLCH1, ASAP1, UCK1, ADCY1, JPH3, SULF2, INHBA, ONECUT3, CYP26A1, FSCN1, SPRY4, SOX4, TMEM174, PISD, TOB1, SAMD4B, ABRACL, SMARCA2, SLC40A1, ENTPD8, PRMT8, GSC, STAT1, EEF1A1, USP22, MMP23B, LDB2, FIG4, CCNL1, PDE9A, TIAM1, TRAPPC9, WNT3, STAM2, IER5, FZD2, SPTBN4, PREX1, MAN1A2, GAS2L1, EIF4B, MAPK11, PRTG, KCNJ12, WDR4, MYC, CRYM, FGF19, ZFYVE9, KIF2A, CHD5, ARRDC4, FAM107A, ZNF831, ACVR2A, ARHGEF16, BPIFB2, BARX1, NANOS3, PDE4A, PGS1, H1-4, RASAL2, ACTR10, C6orf132, MYOM2, LRIG1, PDGFA, NFASC, DACT2, ETHE1, LCN12, NRBF2, FAM177A1, ZNF703, MACROD2, ATL3, SH3BP4, AMOT, ARHGAP27, ARHGAP26, WNT5A, SLC6A11, TREH, SHFL, LRP1B, SP5, ATAD5, CD300A, SERPING1, C9orf85, SOX10, AHCY, KIF7, MDGA2, BTBD8, IRX4, SOCS3, NODAL, GLI1, C6orf141, CRISPLD2, CD82, TRPM2, CYYR1, MCTP2, XPO4, INPPL1, POU4F3, MMP15, PNPLA3, CCNJL, FLI1, TH, BCL2L1, PRKAG2, TRHDE, HOXB9, MFSD6, ANKRD33B, CPPED1, IGF2BP1, DLGAP3, ZCCHC24, MLANA, KIF12, TUT7, OAF, RWDD3, SCHIP1, RCOR2, SOX13, JAM3, NAV1, TENM4, B4GALNT4, PIEZO1, TMEM44, CCDC97, CYP2J2, PPP1R16B, GLCE, NPBWR2, EPS8L2, RUFY3, KCNE1, DBN1, PPM1E, C1QTNF9B, PJA2, SLAIN2, CCND3, SPAST, MAP2K3, RAP1GAP, PRKCZ, BSX, RTN4R, TNS4, DOCK9, RAB11FIP4, FRMD6, FOXP2, MCHR1, GCGR, SERTAD1, FGFR2, NXPH4, ELFN1, CDK9, BLM, SV2B, TSPAN15, BIN3, MAN1A1, TLE6, PSTPIP1, THRAP3, DACH1, TMEM182, GALNTL6, NKX2-8, HTR3A, ZBTB7B, ZIC3, CAPNS1, MYO3B, RILP, BCL9L, SLC38A1, MN1, DCBLD1, BASP1, ASB1, CYP1B1, PALM2AKAP2, ZNF628, EDIL3, CDK5RAP2, FGF20, TMEM200B, MAT1A, EPC1, NDFIP2, MAZ, RPL3, RASGRP2, LHX5, RET, HAPSTR1, ZBTB7C, EPB41L4A, CERS4, ATP8B2, RFPL3, PSKH2, RNF43, CSTPP1, GNAI2, PRRC2A, ULBP3, FAM222A, HERC4, SAMHD1, LZTS1, MEX3C, LARGE2, COL5A3, PIK3C3, MDK, HES3, ATL2, RAVER2, PLEKHG1, PRDM14, FGF18, CARMIL1, POU5F1, ITPKB, SEPHS1, FZD5, SPPL2A, HSD11B2, STEAP2, ELAVL4, RPL10L, TEKT5, BRD10, DUSP6, ZFP64, GALR1, AP1S1, EIF3J, SRRM4, SDK2, GATA6, SAMD11, PLEKHG3, STRIP2, DNAH10, TACC2, IRF5, CNKSR3, ATP12A, SSMEM1, TPM2, DMBX1, LIN28A, MACIR, FOXP4, NLGN1, TBL1XR1, SOCS6, LEFTY2, GSE1, ARSD, MET, TCERG1L, RHPN2, LAMP5, ATAD2, SPACA6, ITGB2, CIRBP, SCAMP3, KIF4B, PLEKHM3, HES7, DDX10, MTCL3, MIXL1, SMAD7, ZNF804A, NTRK3, ANAPC4, PLCB1, IFT88, SPRED2, SLC25A29, CRYBG2, TTC39B, CDKN2C, MAPRE2, MAP3K6, RAB23, PLK4, DYNC1H1, TMEFF2, CTBP2, ARHGAP35, THOC2, TNRC18, TMEM215, CSF3R, AXIN2, WNT8B, CXCL12, ACTN1, MINDY3, UNC5A, OPTC, ARK2C, GNE, REST, NAPG, CLEC3A, NDUFAF6, APAF1, HHAT, RBM19, FHIP1A, NABP1, ZSWIM6, BMP7, EPHB2, WSCD1, SH2B3, DLX6, ERCC6L2, ESRRB, CABLES1, FGFR3, PIGQ, KIAA0319, IFT140, LMX1B, SSBP4, RHBDL3, TMEM47, LIPC, GP1BB, TLE2, RAPGEF2, HAND2, NEUROD2, SLC16A3, RIPOR1, FXYD5, ZNF770, TMEM132D, AKAP1, CDON, GAREM2, FOXF2, SUSD5, ANK2, TSKU, ZBTB38, JADE2, SRGAP3, CHST15, RAB40C, GSTP1, HIVEP2, STMN1, UNC13A, IMPG1, GPR37, GRHL3, KLHL29, PLEKHG4B, TP53I11, RASGEF1A, CCDC190, CATIP, AJAP1, KLF12, OTULINL, AXL, AAR2, FOXJ1, UBIAD1, STON1, FGF11, JAK1, ANKRD34B, AGMO, ANKRD12, SNX30, OTX2, CD247, AMOTL2, NCKAP5, SNX21, ELF2, ITGB8, GRM7, ZNF608, GREM1, SMS, SLC29A2, CACHD1, PRR18, MSH6, KTN1, QDPR, TRPV3, OLFM2, SLC2A3, EBF2, BACH2, NEGR1, ERF, ANGPTL3, ZNF367, CRABP2, LARP1, B4GALNT3, LDLR, FAM181A, GPR78, NDRG2, MAP3K20, NEUROG1, NR2F2, SP8, RHOC, HES1, TUT4, HK2, MTUS1, KCNC3, LHX1, EVC2, SUPT3H, ATG10
Column: 41467_2017_1203_MOESM5_ESM.xlsx-S2A-Unnamed_3
Caption: selective (Fig. 3a). We identify no significant SP5 binding events in untreated cells and 66**2**  Supplementary Data 2

Genes (76): MGAT5B, CYYR1, MESP1, KCNJ12, LHX5, ARHGAP27, KLHL29, TBX3, MDK, NAV1, NDRG2, SEMA6A, HES1, LZTS1, GBX2, RASGRP2, MSX2, SALL3, PNMA2, MAML3, AJAP1, NFASC, SP5, DBN1, LMX1B, CCND3, SMAD6, UNC5A, AXIN2, RORA, TMEM132E, RFLNA, OTX2, FGR, ELAVL4, LEFTY2, TBC1D16, APCDD1, TBXT, ADCY1, PRDM14, PDGFA, SEMA3F, FAM107A, HOXB9, KCNC3, HES3, CACHD1, FGF18, MN1, ZBTB7C, SMAD3, VSIG2, SLC38A1, RNF112, SMAD7, DMBX1, WNT5A, GATA6, CRYM, NTRK3, NODAL, FLI1, PACRG, RARG, DLG2, STON1, MCTP2, KCNJ2, CARMIL1, NEUROG1, TPM2, GRB7, RET, SOX13, SDK2
Column: 41467_2017_1203_MOESM5_ESM.xlsx-S2C-SP5_binding_sites_List_of_genes_in_overlap_of_Venn_diagram_of_Supplementary_Fig_4d
Caption: selective (Fig. 3a). We identify no significant SP5 binding events in untreated cells and 66**2**  Supplementary Data 2

Paper: PMC5647328 (part 2 of 2)
